Paper: PMC7529513
Source: Rummagene, which extracts columns of genes from supplementary tables. Genes are given as human symbols even where the study used another organism, and not in the table's order.

Column: 12711_2020_Article_575.nxml--Unnamed_8
Genes (19): DGAT1, ARHGEF28, TAFA4, GPATCH4, HERC6, TBC1D22A, FBXO43, GYS2, GRAMD4, MROH1, ZNF623, LGALS12, MRTFA, SPAG1, GPAT4, ANK1, HSF1, CCDC57, MGST1
